Paper: PMC10276766
Gene lists read by software from the paper's tables and supplementary files (Rummagene). Names were converted to human gene symbols, whatever the organism studied; row order is not kept.

Column: SCI2023-4547875.pdf-3-Unnamed_4
Genes (7): CD33 FUT4 PTPRC TFRC CD34 CD8A KIT
